Paper: PMC12212409
Source: Rummagene, which extracts columns of genes from supplementary tables. Genes are given as human symbols even where the study used another organism, and not in the table's order.

Column: JGH-40-1825-s002.xls-0_filter_5-Supplementary_table_2_DEGs
Genes (250): ABCA7, ABL1, ADD1, ADGRE2, ADIPOQ, ADORA1, ADRB2, AIFM3, AIRE, AKR1C1, AKR1C2, AKR1C3, ALOX15, ANXA1, AP1S2, AP1S3, AP3M2, APOA1, ARSA, ATF3, ATG4D, ATP10B, ATP6V0D1, ATP6V0D2, BAD, BAG3, BCL2, BCL2L1, BCL2L2, BECN2, BGN, BID, BIK, BLOC1S1, BNIP3, BORCS6, BRCA1, BTG2, C2, C3, C4A, C4B, C4BPA, C4BPB, CA9, CAMK1D, CASP2, CASP8, CAV1, CCNA1, CCND1, CD300LF, CD36, CD47, CD84, CDC25B, CDK2, CDKN1A, CDKN2A, CEACAM5, CEACAM6, CFP, CHEK2, CHGA, CLEC7A, CLNK, CLTB, CLU, COLEC10, COLEC12, CP, CTSB, CTSC, CTSE, CTSF, CTSG, CTSO, CYBB, DCN, DNASE2B, E2F1, EGR3, EMP1, EPM2A, ERBB2, ERBB3, F2, F2R, FCER1G, FCGR1A, FCN1, FEZ1, FKBP8, FOXF1, FPR2, FTH1, FTMT, FUNDC2, FYCO1, GABARAPL1, GADD45A, GADD45B, GLA, GPX3, GSN, GSTM1, GZMB, HAVCR1, HGF, HK2, HMGB2, HMOX1, HSPB1, HSPB8, ICAM3, ICAM5, IFITM3, IFNA1, IFNA13, IFNA14, IFNA7, IFNA8, IFNG, IGFBP6, IL13RA2, IRGM, ISG20, ITGA2, ITGAM, ITGB2, JAK3, JUN, KIT, KRT18, LAMP3, LBP, LEF1, LEPR, LIMK1, LRRK2, LUM, LYAR, LYN, MAP1LC3C, MAP6, MAPK3, MBL2, MET, MFN2, MID2, MIF, MMP1, MOAP1, MSR1, MTDH, MYBBP1A, MYO7A, NCF2, NCOA4, NOX1, NOX4, OGT, OLFM4, P2RY6, PARP1, PDCD4, PDGFRB, PDK4, PGAM5, PIK3CB, PIM2, PINK1, PIP4P2, PIP5K1C, PLA2G5, PLK2, PLPP4, PLSCR1, PMAIP1, PRKAA2, PRKCG, PRKN, PRNP, PTPRJ, PTRH2, PTX3, RAB27A, RAB39A, RAB7B, RAC3, RETREG1, RETSAT, RFPL2, RFPL4A, RHOB, RIPK2, RNF152, RUFY4, SAT2, SATB1, SH3BP4, SIRPB1, SLC11A1, SLC1A5, SLC20A1, SLC25A4, SLC25A5, SLC39A8, SLC7A11, SMPD1, SOD2, SPATA33, SPHK1, SPON2, SRPX, STAT1, STAT2, SYT7, TAFA4, TAP1, TFDP1, TFRC, TGFBR3, TICAM1, TIGAR, TIMP1, TIMP3, TLE5, TLR2, TLR3, TMED7, TNFRSF12A, TNFRSF1A, TOM1, TOP2A, TP53, TRAF2, TRAF5, TREM2, TRIM6, TSPO, TUB, TXNIP, ULK2, VAMP8, VAV2, VDAC2, XKR4, XKR5, XKR7

Column: JGH-40-1825-s003.xls-GSE66229_Cox-Supplementary_table_3_Univariate_Cox_regression_analysis
Genes (123): ACSL1, ACSL6, ADIPOQ, ANXA1, AP1G1, AP4M1, ARL8B, ASAH1, ATG12, ATG2B, ATG3, AXL, BAG3, BCL10, BLOC1S2, BNIP3, BNIP3L, BTG2, CASP5, CASP7, CBS, CD164, CD36, CDKN1B, CEACAM6, CEBPE, CHMP2B, CHMP4C, CHMP5, CHUK, CLN3, CLTCL1, COQ2, CORO1A, CORO1C, CREBBP, CTH, CTSL, CTSS, CYBA, CYBB, DEPDC5, DNAJA1, DNM2, DPYD, EGR3, EIF2AK2, EPM2A, FASLG, FCN3, FES, FOXF1, GABARAPL2, GNAI3, GPX4, GSDMD, GSK3B, GUSB, HAVCR1, HIF1A, HK2, HUWE1, IFNB1, IGK, IKBKG, IL18, KAT5, LAMP2, LBP, LGALS3, LRRK2, LRSAM1, MAP6, MARK2, MGMT, NCF2, NCOA4, NDUFAF4, NEFH, NOD1, OPTN, PLSCR1, PMAIP1, PRKCG, PRNP, RAB27A, RAC1, RHOB, RNF146, SH3GLB1, SIRPG, SLC39A8, SLC40A1, SNX18, SNX3, SOD2, SPHK2, SRC, STAP1, STAT1, STAT2, SYT7, TBK1, THBS1, TIMP3, TLR2, TLR9, TMED7, TMEM59, TNF, TNFSF10, TOP2A, TUB, TXNRD1, USP36, VAMP7, VDAC2, WDR45B, WIPI1, XKR4, YES1, ZBP1, ZNF304

Column: JGH-40-1825-s003.xls-GSE13861_COX-Tag
Genes (116): ACSL1, ACSL6, ADIPOQ, ANXA1, AP1G1, AP4M1, ARL8B, ASAH1, ATG12, ATG3, AXL, BAG3, BCL10, BLOC1S2, BNIP3, BNIP3L, BTG2, CASP5, CASP7, CBS, CD164, CD36, CDKN1B, CEACAM6, CEBPE, CHMP2B, CHMP4C, CHMP5, CHUK, CLN3, CLTCL1, COQ2, CORO1A, CORO1C, CREBBP, CTH, CTSL, CTSS, CYBA, CYBB, DEPDC5, DNAJA1, DNM2, DPYD, EGR3, EIF2AK2, EPM2A, FASLG, FCN3, FES, FOXF1, GABARAPL2, GNAI3, GPX4, GSK3B, GUSB, HAVCR1, HIF1A, HK2, HUWE1, IFNB1, IKBKG, IL18, LAMP2, LBP, LGALS3, LRRK2, LRSAM1, MAP6, MARK2, MGMT, NCF2, NCOA4, NEFH, NOD1, OPTN, PLSCR1, PMAIP1, PRKCG, PRNP, RAB27A, RAC1, RGL4, RGR, RHOB, RNF146, SH3GLB1, SIRPG, SLC39A8, SLC40A1, SNX3, SOD2, SPHK2, SRC, STAT1, STAT2, SYT7, TBK1, THBS1, TIMP3, TLR2, TLR9, TMEM59, TNF, TNFSF10, TOP2A, TRMT10C, TUB, TXNRD1, USP36, VDAC2, WIPI1, XKR4, YES1, ZBP1, ZNF304

Column: JGH-40-1825-s003.xls-GSE26901_COX-Tag
Genes (113): ACSL1, ACSL6, ADIPOQ, ANXA1, AP1G1, AP4M1, ARL8B, ASAH1, ATG12, ATG2B, ATG3, AXL, BAG3, BCL10, BLOC1S2, BNIP3, BNIP3L, BTG2, CASP5, CASP7, CBS, CD164, CD36, CDKN1B, CEACAM6, CEBPE, CHMP2B, CHMP4C, CHMP5, CHUK, CLN3, CLTCL1, COQ2, CORO1A, CORO1C, CREBBP, CTH, CTSS, CYBA, CYBB, DEPDC5, DNAJA1, DNM2, DPYD, EGR3, EIF2AK2, EPM2A, FASLG, FCN3, FES, FOXF1, GABARAPL2, GNAI3, GPX4, GSK3B, GUSB, HIF1A, HK2, HUWE1, IFNB1, IKBKG, IL18, LAMP2, LBP, LGALS3, LRRK2, LRSAM1, MAP6, MARK2, MGMT, NCF2, NCOA4, NEFH, NOD1, OPTN, PLSCR1, PMAIP1, PRKCG, PRNP, RAB27A, RAC1, RHOB, RNF146, SH3GLB1, SIRPG, SLC39A8, SLC40A1, SNX3, SOD2, SPHK2, SRC, STAT1, STAT2, SYT7, TBK1, THBS1, TIMP3, TLR2, TLR9, TMEM59, TNF, TNFSF10, TOP2A, TUB, TXNRD1, USP36, VAMP7, VDAC2, WIPI1, XKR4, YES1, ZBP1, ZNF304
